Paper: PMC11075310
Source: Rummagene, which extracts columns of genes from supplementary tables. Genes are given as human symbols even where the study used another organism, and not in the table's order.

Column: 12864_2024_10346_MOESM2_ESM.xlsx-S3_TWAS-gene_name
Genes (232): PNPLA6, EXOC5, TIMMDC1, CALM2, VMAC, SNX20, RAC1, RLF, DNAH10, TNFRSF18, LONP2, RHBDD3, TOR3A, IL12B, PSMA1, HACL1, PPIP5K2, CLDND1, KLRC1, WDR83OS, VSTM2L, PPP2R2C, SLC25A28, ZFP62, ACOT12, PTPRO, CBX1, CYP3A4, IDO1, ZNF703, WDR87, CDC123, LSM1, SNAI1, HIP1R, MXI1, BSCL2, NGRN, ABCA10, HSD17B3, SRP19, GRB14, CAST, MRPS16, CALHM2, VPS35, SACK1H, ENPP1, G2E3, MACIR, ASCL2, SKIC8, GRAMD2B, SH2D2A, XPO5, NIPSNAP3A, KCTD17, METTL5, CORO7, PRAM1, HDHD3, PGLS, AKAP8, ZNF358, METTL25B, NDUFA9, MZF1, HSD17B13, PBX2, RHBDD2, PLPP3, ALPK2, MTHFS, SPPL2A, TFEB, RASSF7, VPS29, SMARCE1, DCAF5, TCIRG1, IGSF3, GFOD1, CRTC2, RFWD3, TBC1D17, RFX3, OXA1L, NLK, CSK, MVB12A, FCRLA, UHRF1, PFKM, ABCG1, EIF1AD, H1-10, RUVBL1, SQOR, SEMA4F, SON, BABAM1, ITGA6, AP3M1, IFIH1, TRMU, FRMD4A, VPS37B, CCDC174, SCNN1D, ZNF706, EIF3L, DNAJC3, NEMP2, SLC38A7, PALM3, OCIAD2, RBM4, INIP, HCFC2, CMPK2, TSPAN4, SIK3, BTD, FOSB, GTF3A, HAUS6, DVL1, TM9SF4, INTS11, SYT3, ABCF1, SERINC2, TUBA4A, TPMT, GSTO1, NDST2, LAT2, ALDH3B1, KCNQ4, KLRG2, CRYZL1, FITM2, MTF2, ZNF646, SLC39A3, FNIP1, TJAP1, URM1, USP16, FAM76A, PIGT, CCDC40, FAT2, ACAA1, RXYLT1, RITA1, ZNF691, PRCP, ARG1, GOLGA2, SIRAL1, NOL3, ZNF213, ARHGEF17, ZSWIM7, TFPI2, WDR48, RPUSD1, FGFRL1, SIPA1L1, TRPM7, PROB1, FUT7, MLLT3, MTRR, NFASC, TMEM9B, MIB2, GTPBP2, ATP8B1, KLF3, RPAP2, ASB6, DDX27, CCDC93, CPTP, ISG15, SLC5A6, RIOX1, TMEM107, EXD2, CDH20, KLF4, RETREG3, MTMR9, AGPAT4, SPOUT1, SF3B2, ZMYND10, SMIM26, SNX25, CTSK, SAV1, MRPL34, FAM120B, EXTL3, ELMO2, CC2D1B, EEFSEC, ATP8B3, IRF2BPL, CFAP298, TBX6, ZNF512B, CBLB, TRPC4AP, SAC3D1, LZTS3, CASP4, MAP3K4, MSR1, HECTD1, RDH10, EIF3F, CRACR2B, ADTRP, PACSIN1, TAMALIN, MYO5B, ATP2C2, UPF3A, GART
